Paper: PMC11408383
Source: Rummagene, which extracts columns of genes from supplementary tables. Genes are given as human symbols even where the study used another organism, and not in the table's order.

Column: mmc4.csv--TableS5_120_characteristic_genes_and_corresponding_gene_weights_of_cluster2
Genes (99): ABCA12, ACKR1, ADAM33, ADHFE1, AGER, ANGPTL4, ARHGAP40, ATOH8, BBOX1, BTNL9, C11orf96, CALB2, CAPN6, CAVIN2, CD79A, CEBPD, CFD, CIDEC, CITED4, CLDN5, COL17A1, COL9A3, CPA4, CPB1, DCST2, DMKN, EN1, ERBB2, FABP4, FADS2, FAIM2, FAM107A, FAM229A, FAT2, FOSB, G0S2, GADD45G, GDF9, GJA1, GPD1, GPIHBP1, HMGCS2, IGFBP6, IL34, IRX1, KANK3, KRT14, KRT16, KRT17, KRT6B, LCAT, LIPE, LTB, MED1, MEGF10, MESP1, MMP1, MUCL1, NCMAP, NDUFA11, NGFR, NOXA1, NR4A1, OSR1, PCP2, PLA2G2A, PLAC9, PLIN1, PPP1R14A, PRR22, PTN, RARRES1, RASGRP2, RBP1, RBP4, S100A8, S100B, SAA1, SCGB2A1, SCNN1D, SHC2, SHROOM1, SLC30A8, SLC9A2, SLPI, SNORC, SOD3, SOX10, STUM, SYN2, SYP, SYT13, TACR1, TCN1, TF, TMEM178A, TSPAN7, TTYH1, WDR86
